Gene lists read by software from the paper's tables and supplementary files (Rummagene). Names were converted to human gene symbols, whatever the organism studied; row order is not kept.

Genes (1622): AAK1, ABCF1, ABHD2, ABHD5, ACAA1, ACADM, ACAP1, ACIN1, ACP1, ACSL1, ACTB, ACTG1, ACTN1, ACTR2, ACTR3, ADA, ADA2, ADCY7, ADD1, ADD3, ADGRE5, ADH5, ADISSP, AFF3, AFF4, AGFG1, AGPAT2, AGTRAP, AHNAK, AHSA1, AIF1, AIMP1, AKR1C3, ALKBH7, ALOX5, ALOX5AP, AMD1, ANAPC15, ANAPC5, ANKLE2, ANKRD11, ANKRD12, ANKRD13D, ANKRD17, ANO6, ANP32B, ANPEP, ANXA1, ANXA11, ANXA2, ANXA4, ANXA6, AOAH, AP1S2, APAF1, APBB1IP, APLP2, APMAP, APOBEC3A, APOBEC3C, APOBR, APPL1, ARAP1, ARF6, ARGLU1, ARHGAP25, ARHGAP26, ARHGAP45, ARHGDIA, ARID1A, ARIH1, ARL4C, ARL6IP5, ARL8B, ARPC1B, ARPC2, ARPC3, ARPC5, ARPP21, ARRDC1, ASAH1, ASAP1, ASGR1, ASH1L, ASRGL1, ATAD2, ATF6B, ATG3, ATM, ATP11A, ATP1A1, ATP1B1, ATP1B3, ATP2A3, ATP2B1, ATP2B4, ATP5F1C, ATP5MC2, ATP5PO, ATP6AP2, ATP6V0D1, ATP6V1A, ATP6V1B2, ATP6V1E1, ATP6V1F, ATRX, ATXN1, ATXN10, ATXN2, ATXN3, AUP1, AZI2, B2M, B4GALT6, BACH1, BANF1, BAZ1A, BAZ1B, BAZ2B, BBLN, BBX, BCAP31, BCL11A, BCL11B, BCL7A, BCLAF1, BLOC1S1, BLVRA, BLVRB, BOD1L1, BPTF, BRAF, BRD3, BRD7, BRI3, BROX, BST1, BTF3, BTF3L4, BTG2, BUB3, C12orf57, C12orf75, C16orf54, C1QBP, C1orf162, C1orf21, C1orf35, C1orf56, C21orf91, C3AR1, C5AR1, C5orf24, C6orf62, C9orf72, C9orf78, CAB39, CACNA2D4, CALCOCO2, CALM1, CAMK4, CAMLG, CAND1, CAP1, CAPG, CAPN2, CAPRIN1, CAPZA1, CAPZA2, CAPZB, CARD16, CARHSP1, CASP1, CASP3, CASP4, CASP8, CAST, CBFA2T3, CBX1, CBX3, CBX5, CCAR1, CCDC12, CCDC14, CCDC69, CCDC82, CCDC88B, CCDC90B, CCM2, CCND2, CCNI, CCNL2, CCPG1, CCR1, CCR2, CCSER2, CCT2, CCT3, CCT6A, CCT7, CCT8, CD14, CD163, CD2, CD2AP, CD300E, CD300LF, CD33, CD34, CD36, CD37, CD38, CD3D, CD3E, CD44, CD47, CD48, CD53, CD55, CD63, CD68, CD69, CD7, CD74, CD81, CD82, CD84, CD86, CD93, CD96, CD99, CDA, CDC42, CDC42EP3, CDC42SE1, CDC42SE2, CDC50A, CDC5L, CDK12, CDK13, CDK2AP2, CDK4, CDK6, CDKN2A, CDKN2D, CEBPB, CEBPE, CEBPG, CEBPZ, CELF2, CEP290, CEP57, CEP70, CFDP1, CFL1, CFLAR, CHCHD10, CHD1, CHD2, CHD4, CHI3L2, CHMP2A, CHMP4B, CHORDC1, CHP1, CHPT1, CHST12, CISD2, CITED2, CITED4, CKAP2, CKAP4, CKLF, CKS1B, CKS2, CLEC11A, CLEC12A, CLEC2B, CLEC4A, CLEC5A, CLIC1, CLINT1, CLK1, CLNS1A, CLPP, CLPTM1L, CLTA, CMIP, CMTM6, CNIH4, CNOT2, CNOT4, CNOT6L, CNST, CNTRL, COA4, COMMD8, COMT, COPE, COPS6, CORO1A, CORO1C, COTL1, COX17, COX5B, COX8A, COXFA4, CPD, CPNE1, CPNE2, CPNE3, CPPED1, CPSF6, CPVL, CR1, CRBN, CREBZF, CRTAP, CSF2RA, CSF3R, CSGALNACT2, CSNK1A1, CSNK1G2, CSNK2A1, CSNK2B, CST3, CST7, CSTA, CSTB, CTBP1, CTCF, CTNNB1, CTNNBL1, CTSA, CTSB, CTSC, CTSD, CTSG, CTSH, CTSS, CTSW, CTSZ, CUL3, CUL5, CUX1, CXXC5, CYB5B, CYBA, CYBB, CYFIP2, CYRIB, CYSLTR1, CYSTM1, CYTH4, DAD1, DARS1, DBI, DCAF7, DCK, DCUN1D1, DCXR, DDIT4, DDT, DDX17, DDX18, DDX21, DDX24, DDX27, DDX42, DDX46, DDX52, DDX6, DEK, DENR, DGKZ, DHFR, DHPS, DHRS3, DHX29, DIAPH2, DMAC1, DMXL2, DNAJA1, DNAJB14, DNAJB6, DNAJC13, DNAJC2, DNAJC21, DNAJC3, DNAJC4, DNAJC5, DNAJC8, DNAJC9, DNMT1, DOCK8, DOK2, DOK3, DPYD, DPYSL2, DRAP1, DSTN, DUSP6, DUT, DYNC1H1, DYNC1I2, DYRK1A, EBPL, EDF1, EEF1A1, EEF1B2, EEF1D, EEF1G, EEF2, EFHD2, EGFL7, EGR1, EHBP1L1, EHMT2, EID1, EIF1AX, EIF1AY, EIF2A, EIF2AK1, EIF2S3, EIF3D, EIF3H, EIF3I, EIF3J, EIF3L, EIF4A2, EIF4E, EIF4E3, EIF4EBP2, EIF6, ELAVL1, ELF1, ELF2, ELK3, ELK4, ELOVL5, ELP5, EMC3, EMILIN2, ENO1, EPB41, EPHB6, EPRS1, EPS15, ERAP2, ERBIN, ERGIC2, ERGIC3, ERH, ERICH1, ERP29, ERP44, ETNK1, ETS1, ETV6, EVI2A, EVI2B, EVL, EWSR1, F13A1, FABP5, FADS1, FAM107B, FAM111A, FAM120A, FAM162A, FAM50A, FAM89B, FAR1, FAU, FCER1G, FCGR1A, FCGR2A, FCGRT, FCHSD2, FCN1, FDFT1, FDPS, FERMT3, FES, FGD2, FGD4, FGFR1, FGFR1OP2, FGL2, FGR, FKBP15, FKBP1A, FKBP3, FLNA, FLOT1, FLOT2, FLT3, FNBP1, FNDC3A, FNDC3B, FNIP1, FOS, FOSB, FOSL2, FOXN2, FOXP1, FPR1, FRAT2, FRG1, FRMD4B, FRY, FRYL, FTH1, FTL, FUBP1, FUCA1, FUS, FUT4, FXR1, FXYD5, FYB1, FYTTD1, G3BP1, G3BP2, G6PD, GAA, GADD45B, GADD45GIP1, GALNT1, GALNT7, GAMT, GAPDH, GAPT, GAS7, GASK1B, GATA3, GBP4, GCA, GCNT1, GIGYF2, GIMAP1, GIMAP2, GIMAP4, GIMAP7, GLIPR1, GLIPR2, GLO1, GLRX, GLRX5, GLS, GLTP, GM2A, GNA15, GNAI2, GNAI3, GNB2, GNPDA1, GNPTAB, GNS, GOLGA4, GON4L, GOSR1, GPATCH2L, GPATCH8, GPBP1, GPI, GPR174, GPR65, GRB2, GRHPR, GRINA, GRK2, GRN, GRSF1, GSN, GSPT1, GSTK1, GSTO1, GTF2B, GTF3C6, GUCY1A1, GXYLT2, GYG1, GYPC, H1-0, H1-2, H1-3, H1-4, H2AC6, H2AJ, H2AZ1, H2AZ2, H3-3A, H4C3, HACD3, HADHA, HAX1, HBA1, HBA2, HBS1L, HCK, HCLS1, HCST, HDAC1, HELLS, HELZ, HERC2, HERPUD1, HEXB, HGF, HHEX, HIGD2A, HIPK2, HIPK3, HK1, HLA-DRA, HLA-DRB1, HM13, HMGA1, HMGB1, HMGB2, HMGN2, HMOX1, HNRNPA0, HNRNPA2B1, HNRNPA3, HNRNPC, HNRNPD, HNRNPH1, HNRNPM, HNRNPR, HOMER3, HOPX, HP1BP3, HPGDS, HRH2, HSD17B11, HSP90AA1, HSP90B1, HSPA1A, HSPA5, HSPA8, HSPA9, HSPB1, HSPD1, HSPH1, HTATIP2, HTATSF1, HUWE1, IAH1, ICAM2, IDH2, IER5, IFI16, IFI30, IFI6, IFITM2, IFITM3, IFNGR1, IFNGR2, IFRD1, IFT25, IGBP1, IGF2R, IGFBP7, IGLL1, IGSF10, IGSF6, IK, IKBIP, IKZF1, IKZF2, IL10RA, IL13RA1, IL17RA, IL18, IL32, IL7R, ILF2, ILF3, ILK, IMPDH1, INO80D, INPP5D, INTS6, IPCEF1, IQGAP1, IRAK3, IRF1, IRF2BP2, IRF8, IRS2, ISCA2, ITGA4, ITGA6, ITGAM, ITGB2, ITPR2, ITSN2, IVD, IWS1, JAK1, JAK2, JAML, JARID2, JDP2, JPT1, JUN, JUNB, KANSL1, KAT6A, KAT7, KATNBL1, KCNE3, KDELR1, KDM1A, KHSRP, KIAA0319L, KIAA0930, KIF2A, KLF2, KLF3, KLF6, KLHL24, KMT2A, KMT2E, KNOP1, KPNA6, KPNB1, KRCC1, KRR1, KTN1, LACTB, LAMP2, LAMTOR1, LAMTOR2, LAMTOR4, LAPTM4A, LAPTM5, LARP1, LARS1, LAT2, LCK, LCOR, LCP1, LDHA, LDLRAD4, LEF1, LEO1, LEPROTL1, LFNG, LGALS1, LGALS2, LGALS3, LIMS1, LITAF, LMNB1, LMO2, LONP2, LPAR6, LRP1, LRPAP1, LRPPRC, LRRC25, LRRC28, LRRC58, LRRC75A, LRRFIP1, LRRFIP2, LRRK2, LSM3, LSM4, LSM5, LSM8, LTA4H, LTB, LTB4R, LTBR, LUC7L3, LUZP1, LY86, LYN, LYRM2, LYSMD2, LYST, LYZ, LZTFL1, MACF1, MACROH2A1, MAFB, MAFG, MAP1A, MAP1LC3B, MAP2K1, MAP2K2, MAP2K3, MAP3K1, MAP3K2, MAP3K8, MAP4, MAP4K4, MAPK1, MAPK14, MARCKSL1, MAT2A, MAX, MAZ, MBD2, MBNL1, MBOAT7, MBP, MCEMP1, MCL1, MCM3, MCM4, MCM7, MCMBP, MCOLN1, MDH1, MDH2, MDK, MDM4, MEA1, MED28, MED4, MEF2A, MEF2C, MEGF9, METAP2, METTL26, METTL9, MFAP1, MFF, MFNG, MFSD1, MGA, MGAT1, MGMT, MGST1, MGST2, MGST3, MIA3, MICOS10, MICU1, MIDEAS, MIDN, MIMS2, MIS18BP1, MKLN1, MKNK2, MLLT11, MNDA, MOB1A, MOSPD2, MPEG1, MPHOSPH8, MPHOSPH9, MPLKIP, MPO, MRFAP1, MRPL18, MRPL22, MRPL3, MRPL33, MRPL36, MRPL42, MRPL52, MRPL57, MRPS10, MRPS18C, MRPS33, MRPS35, MRPS7, MS4A4A, MS4A6A, MS4A7, MSH2, MSH6, MSI2, MSL3, MSN, MSRB1, MXD1, MYB, MYD88, MYDGF, MYH9, MYL12A, MYL6, MYL6B, MYO1F, MYO5A, MZB1, N4BP2, N4BP2L2, NAA15, NAAA, NADK, NAE1, NAGK, NAIP, NAMPT, NAP1L1, NAP1L4, NASP, NAXE, NBEAL1, NCBP2, NCF1, NCF2, NCF4, NCOA3, NCOA4, NCOA7, NDFIP1, NDRG1, NDUFA10, NDUFA13, NDUFA3, NDUFA5, NDUFA8, NDUFB11, NDUFB4, NDUFB9, NDUFS1, NDUFS3, NDUFS8, NDUFV2, NEMF, NENF, NF1, NFAM1, NFAT5, NFE2, NHLRC3, NHSL2, NIBAN1, NICOL1, NIFK, NIN, NINJ1, NIPBL, NKTR, NMT1, NONO, NOP10, NOP53, NOP58, NOTCH1, NOTCH2, NPC2, NPEPPS, NPM1, NPTN, NREP, NRGN, NSD2, NSD3, NT5C3A, NUB1, NUCB2, NUCKS1, NUCLEOLIN, NUDC, NUDT1, NUDT16, NUMA1, NUMB, NUTF2, OAZ1, OCIAD1, OCIAD2, ODF2L, OFD1, OGT, ORAI1, OSTF1, P2RX5, P2RY13, P4HB, PA2G4, PABPC1, PABPN1, PADI4, PAFAH1B2, PAFAH1B3, PAG1, PAICS, PAIP2, PAK1, PAN3, PARP1, PAXBP1, PBXIP1, PCBP1, PCDH10, PCMT1, PCNA, PCNX4, PDAP1, PDCD2, PDCD4, PDCD5, PDCD7, PDE7A, PDHB, PDIA3, PDLIM1, PDS5A, PDS5B, PDXK, PEBP1, PECAM1, PFDN1, PFDN2, PFDN5, PFN1, PGAM1, PGD, PGK1, PGLS, PHACTR1, PHB1, PHC3, PHF14, PHF20, PHF6, PHIP, PIAS2, PIK3AP1, PIK3R1, PIKFYVE, PILRA, PIM1, PIN4, PIP4K2A, PIP4P2, PKM, PLAC8, PLAUR, PLCB1, PLEC, PLEK, PLEKHO2, PLIN3, PLP2, PLSCR1, PLXDC2, PLXNC1, PNISR, PNKD, PNN, PNP, PNRC1, POGZ, POLE4, POLR1D, POLR1F, POLR1H, POLR2I, POU2F2, PPA1, PPHLN1, PPIA, PPIB, PPID, PPIG, PPIP5K2, PPM1A, PPM1G, PPP1CA, PPP1CB, PPP1R10, PPP1R12A, PPP1R14B, PPP1R15A, PPP1R18, PPP3CA, PPP4R2, PPP4R3B, PPP6R1, PQBP1, PRAM1, PRCP, PRDX2, PRDX5, PRDX6, PRELID1, PRKACA, PRKACB, PRKCB, PRKCD, PRKDC, PRNP, PRP4K, PRPF38A, PRPF38B, PRPF40A, PRPF6, PRR13, PRRC2B, PSAP, PSIP1, PSMA2, PSMB1, PSMB3, PSMD12, PSMD14, PSMG2, PSTPIP1, PTAFR, PTDSS1, PTEN, PTK2B, PTMA, PTPN12, PTPN18, PTPN22, PTPRA, PTPRC, PTPRE, PTPRJ, PTRHD1, PTTG1IP, PUM1, PXDN, PXK, PYCARD, PYCR2, PYGL, PYURF, R3HDM2, RAB10, RAB11FIP1, RAB13, RAB1A, RAB27A, RAB31, RAB32, RAB34, RAB3D, RAB5C, RABEP1, RABL6, RAC1, RAC2, RAD21, RALY, RANBP1, RASSF2, RASSF4, RB1, RB1CC1, RBBP7, RBM17, RBM22, RBM3, RBM33, RBM39, RBM47, RBM5, RBM8A, RBMX, RBPJ, RC3H1, RCC2, RCSD1, REEP5, REL, RER1, RERE, RESF1, REV3L, RFLNB, RGCC, RGL4, RGS18, RGS19, RHOA, RHOG, RHOH, RHOT1, RHOU, RICTOR, RIF1, RILPL2, RIT1, RNASE2, RNASE6, RNASEH2B, RNASEH2C, RNASET2, RNF13, RNF130, RNF141, RNF149, RNF19A, RNF24, RNF7, RNH1, RNMT, RNPS1, RO60, ROCK1, RRBP1, RREB1, RSBN1L, RSRC1, RSRC2, RTF1, RTN3, RTRAF, RUFY3, RUNX1, RUNX2, RWDD1, RXRA, S100A10, S100A11, S100A12, S100A4, S100A6, S100A8, S100A9, S100Z, S1PR4, SAFB, SAMD9, SAMHD1, SAMSN1, SAP30, SAR1A, SASH3, SAT1, SAT2, SBNO1, SCAI, SCAMP2, SCIMP, SDCBP, SDCCAG8, SDF2L1, SEC62, SECISBP2, SELENOK, SELENOT, SELL, SEM1, SEMA4A, SEMA4D, SENP6, SERINC5, SERP1, SERPINA1, SERPINB1, SERPINB6, SERPINB8, SET, SETD2, SETD5, SF1, SF3B1, SF3B2, SF3B6, SFT2D2, SH2B3, SH3BGRL, SH3BGRL3, SH3BP2, SH3BP5, SHKBP1, SHOC2, SHPRH, SIGIRR, SINHCAF, SIRPA, SIRPB1, SIVA1, SKAP2, SLA, SLC12A6, SLC16A3, SLC16A7, SLC25A24, SLC25A37, SLC25A5, SLC2A3, SLC31A2, SLC36A4, SLC38A2, SLC40A1, SLC4A7, SLC6A6, SLC75A1, SLC7A7, SLCO3A1, SLF2, SLFN5, SLK, SMAD2, SMAP2, SMARCA2, SMARCA4, SMARCA5, SMARCC1, SMARCC2, SMC1A, SMC2, SMC3, SMC4, SMC5, SMCO4, SMDT1, SMG1, SMIM24, SMU1, SMYD3, SNAP29, SNRNP200, SNRNP70, SNRPB2, SNRPC, SNRPD1, SNRPD3, SNRPN, SNU13, SNW1, SNX10, SNX18, SNX2, SON, SORL1, SOX4, SP100, SPAG9, SPCS1, SPCS3, SPEN, SPG21, SPI1, SPINK2, SPN, SPPL2A, SPTAN1, SPTBN1, SQOR, SRA1, SREK1, SRGAP2, SRGN, SRP72, SRPK2, SRRM2, SRSF10, SRSF4, SRSF5, SRSF6, SRSF7, SSB, SSBP1, SSBP2, SSH2, SSR1, SSRP1, STAG2, STAT5A, STAT6, STAU1, STAU2, STING1, STK17B, STK26, STK4, STMN1, STT3B, STX10, STX3, STX7, STXBP2, SUCNR1, SUDS3, SUGP2, SULT1A1, SULT1B1, SUMF2, SUMO1, SUPT16H, SUZ12, SVIP, SYK, SYNCRIP, SYNE3, SYNGR1, SYNGR2, SYNRG, SYPL1, TACC1, TAF10, TAF15, TAF7, TANK, TAPBP, TARBP1, TARS1, TASOR, TASP1, TAX1BP1, TBC1D15, TBCA, TBL1XR1, TCERG1, TCF12, TCF3, TCF4, TCF7, TCIRG1, TCP1, TERF2IP, TES, TESC, TET2, TET3, TFAM, TFDP2, TFEC, TGFB1, TGS1, THEMIS2, THOC2, THOC7, THUMPD1, TIMP1, TIMP2, TIPRL, TKT, TLN1, TLR2, TLR4, TM7SF3, TM9SF2, TMBIM6, TMED4, TMEM106B, TMEM160, TMEM170B, TMEM205, TMEM230, TMEM91, TMPO, TMSB4X, TNFAIP2, TNFAIP8, TNFRSF1B, TNFSF10, TNFSF13B, TNRC18, TOB1, TOLLIP, TOMM22, TOP1, TOP2B, TOR1AIP1, TOR1AIP2, TOX, TPI1, TPM3, TPM4, TPP1, TPR, TPT1, TRA2A, TRA2B, TRAF3IP3, TRAF5, TRAM1, TRAPPC1, TRAPPC2L, TRAT1, TRIM13, TRIM14, TRIM28, TRIM33, TRIM56, TRIP11, TRMT112, TSC22D3, TSPAN13, TSPAN14, TSPO, TSTD1, TTC17, TTC19, TTF1, TUBA1A, TUBA1B, TUBA4A, TUBB, TUBB4B, TUFM, TXN2, TXNDC17, TXNIP, TXNL1, TYMP, TYMS, TYROBP, U2SURP, UBA2, UBA52, UBA6, UBB, UBC, UBE2D1, UBE2D2, UBE2D3, UBE2E1, UBE2G2, UBE2I, UBE2J1, UBE2L3, UBE2S, UBR4, UBTF, UBXN7, UFC1, UGP2, UHRF1, UPF3A, UPP1, UQCRB, UQCRH, UQCRQ, URI1, USE1, USP1, USP15, USP16, USP22, USP33, USP34, USP8, UTRN, VAMP5, VAMP8, VAPA, VASP, VCAN, VCL, VDAC1, VDAC2, VDAC3, VEZF1, VIM, VMP1, VPS13A, VPS29, VPS4B, VPS51, VSIR, WAC, WAS, WDFY1, WDR1, WDR26, WDR83OS, WIPI2, WNK1, WTAP, XAF1, XRCC5, XRCC6, XRN1, YBX3, YIPF4, YLPM1, YPEL5, YTHDF2, YWHAB, YWHAE, YWHAG, YWHAH, YWHAQ, YY1, ZBED11, ZBED5, ZBTB1, ZBTB20, ZC3H13, ZC3H15, ZC3HAV1, ZDHHC20, ZDHHC7, ZEB1, ZEB2, ZFAND5, ZFAND6, ZFP36, ZFP36L1, ZFR, ZKSCAN1, ZMYM2, ZNF106, ZNF148, ZNF24, ZNF33A, ZNF33B, ZNF37A, ZNF428, ZNF43, ZNF430, ZNF431, ZNF439, ZNF467, ZNF638, ZNF644, ZNF652, ZNF770, ZNHIT3, ZNRF1, ZRANB2, ZSWIM6, ZYX
Column: 13073_2025_1585_MOESM1_ESM.xlsx-Table_S5-Table_S5_Distinct_IHC_Flow_cytometry_markers_for_T_My_MPAL_subpopulations

Genes (398): AHCTF1, AHR, ALX3, ARID2, ARID3A, ARNT, ASCL2, ATF1, ATF2, ATF3, ATF4, ATF5, ATF6, ATF6B, ATF7, BACH1, BACH2, BATF, BBX, BCL11A, BCL6, BHLHE40, BMAL1, BPTF, BRF2, CDX2, CEBPA, CEBPB, CEBPD, CEBPE, CEBPG, CEBPZ, CIC, CLOCK, CREB1, CREB3, CREB3L1, CREB3L2, CREB3L4, CREB5, CREM, CTCF, CUX1, DBP, DDIT3, E2F1, E2F2, E2F3, E2F4, E2F5, E2F6, E2F7, E2F8, E4F1, EBF1, EBF3, EGR1, EGR3, ELF1, ELF2, ELF3, ELF4, ELF5, ELK1, ELK3, ELK4, EOMES, EPAS1, ERG, ESR1, ESR2, ESRRA, ETS1, ETS2, ETV2, ETV3, ETV4, ETV5, ETV6, ETV7, FEV, FLI1, FOS, FOSB, FOSL1, FOSL2, FOXA2, FOXD2, FOXJ2, FOXJ3, FOXK1, FOXK2, FOXL2, FOXM1, FOXO1, FOXO3, FOXO4, FOXP1, FOXP3, FOXP4, GABPA, GATA1, GATA2, GATA3, GFI1B, GLI2, GMEB1, GTF2B, HBP1, HHEX, HIC2, HIF1A, HINFP, HIVEP3, HLF, HMBOX1, HNF1A, HOXA10, HOXA13, HOXA3, HOXA5, HOXA6, HOXA7, HOXA9, HOXB2, HOXC11, HOXC12, HOXC13, HSF1, IKZF1, IRF1, IRF2, IRF3, IRF4, IRF5, IRF7, IRF8, IRF9, JDP2, JUN, JUNB, JUND, KDM2B, KDM5B, KLF1, KLF10, KLF11, KLF12, KLF13, KLF16, KLF17, KLF2, KLF3, KLF4, KLF5, KLF6, KLF7, KLF9, KMT2A, LBX2, LEF1, LHX6, LYL1, MAF, MAFB, MAFF, MAFG, MAFK, MAX, MAZ, MBD1, MBD2, MECOM, MEF2A, MEF2B, MEF2C, MEIS1, MEIS2, MGA, MITF, MLX, MNT, MSC, MXI1, MYB, MYBL1, MYBL2, MYC, MYCN, NANOG, NCOA1, NCOA2, NCOA3, NFATC1, NFATC2, NFATC4, NFE2, NFE2L1, NFE2L2, NFE2L3, NFIB, NFIC, NFIL3, NFKB1, NFKB2, NFYA, NFYB, NFYC, NHLH1, NR1H2, NR1H3, NR2C1, NR2C2, NR2F6, NR3C1, NR4A1, NR5A1, NR5A2, NR6A1, NRF1, ONECUT1, OTX1, OVOL3, PAX5, PAX6, PAX8, PBX2, PBX3, PDX1, PITX1, PKNOX1, POU2F1, POU2F2, POU3F2, POU3F3, POU5F1, PPARA, PPARG, PRDM1, PRDM12, RARA, RARG, RBPJ, REL, RELA, RELB, REST, RFX1, RFX2, RFX3, RFX5, RFX7, RORC, RUNX1, RUNX2, RUNX3, RXRA, RXRB, SETBP1, SHOX2, SIX5, SMAD1, SMAD3, SMAD4, SMAD5, SNAI2, SNAI3, SNAPC4, SOX11, SOX13, SOX2, SOX5, SOX6, SP1, SP2, SP3, SP4, SP7, SPI1, SPIB, SREBF1, SREBF2, SRF, STAT1, STAT2, STAT3, STAT4, STAT5A, STAT5B, STAT6, TAL1, TBP, TBX1, TBX21, TBX3, TCF12, TCF3, TCF4, TCF7, TCF7L2, TCFL5, TEAD1, TEAD2, TFAP2A, TFAP4, TFDP1, TFE3, TFEB, TFEC, THAP1, THAP11, THRB, TP53, TP63, TP73, TRPS1, TWIST1, USF1, USF2, VDR, WT1, XBP1, XPA, YBX1, YY1, ZBED1, ZBTB11, ZBTB12, ZBTB14, ZBTB17, ZBTB2, ZBTB33, ZBTB7A, ZBTB7B, ZEB1, ZEB2, ZFP3, ZFX, ZKSCAN1, ZNF100, ZNF124, ZNF133, ZNF135, ZNF143, ZNF16, ZNF189, ZNF217, ZNF239, ZNF24, ZNF263, ZNF274, ZNF28, ZNF296, ZNF341, ZNF358, ZNF362, ZNF382, ZNF384, ZNF415, ZNF426, ZNF444, ZNF45, ZNF467, ZNF471, ZNF493, ZNF501, ZNF502, ZNF526, ZNF548, ZNF583, ZNF584, ZNF592, ZNF597, ZNF600, ZNF613, ZNF616, ZNF639, ZNF641, ZNF658, ZNF66, ZNF672, ZNF691, ZNF708, ZNF727, ZNF740, ZNF76, ZNF770, ZNF771, ZNF774, ZNF782, ZNF787, ZNF84, ZNF853, ZNF875, ZNF879, ZNF91, ZSCAN31, ZXDA
Column: 13073_2025_1585_MOESM1_ESM.xlsx-Table_S7-Table_S7_Transcription_factor_activity_in_uT_My_MPAL_compared_to_aT_My_MPAL_and_tT_My_MPAL_malignant_cells

Paper: PMC12771788 (part 2 of 2)
